Paper: PMC10974723
Source: Rummagene, which extracts columns of genes from supplementary tables. Genes are given as human symbols even where the study used another organism, and not in the table's order.

Column: polymers-16-00758.nxml-Table_2-Conjugates
Genes (5): C2 C3 C4A C5 C6
